Paper: PMC4091833
Source: Rummagene, which extracts columns of genes from supplementary tables. Genes are given as human symbols even where the study used another organism, and not in the table's order.

Column: 2199.nxml--Human_homologue
Caption: homologues of the interactome proteins revealed several involved in cholesterol/triglyceride homeostasis and cardiac disease (**Table 4**)  Diseases associated with PAS kinase binding partners reveal a trend toward cardiac/lipid-related diseaseUSF1SLC2A10NF1SLC25A3MYH11PCSK9HK1MYH9OATCTHDPM1ATXN2PEPD
Genes (13): ATXN2 SLC2A10 MYH9 USF1 DPM1 NF1 CTH HK1 SLC25A3 PEPD MYH11 OAT PCSK9
